Paper: PMC8681025
Source: Rummagene, which extracts columns of genes from supplementary tables. Genes are given as human symbols even where the study used another organism, and not in the table's order.

Column: mmc5.xlsx-S_Table3_1_Mutations-Gene
Genes (34): ZMYM3, HECTD1, NRAS, CDK12, ST6GAL2, DNMT3B, PTPN14, FANCA, ITCH, ERBIN, DAZAP1, CHD6, OBSCN, VCAN, RFX6, SOX9, SPOP, N4BP2, MYO15A, PER3, C3, TP53, SPART, TLL1, ADAMTS6, HERC2, LZTR1, AXIN2, STYK1, CIC, RYR1, LRRIQ1, PDGFB, BCL11A

Column: mmc5.xlsx-S_Table3_2_CNAs-Encompassde_driver_gene
Genes (11): TP53, SEPTIN9, AR, FLI1, FGFR3, FOXA1, MYC, CCND1, ELN, POU5F1, HRAS
